Paper: PMC9998954 (part 1 of 2)
Source: Rummagene, which extracts columns of genes from supplementary tables. Genes are given as human symbols even where the study used another organism, and not in the table's order.

Column: DataSheet1.XLSX-Sheet1-gene
Caption: Click here for additional data file
Genes (1610): A2M, AADAC, AASS, ABCA10, ABCA5, ABCA6, ABCA8, ABCA9, ABCB1, ABCC9, ABCD2, ABHD11, ABHD17C, ABI3BP, ABLIM1, ABLIM3, ABRACL, ACACB, ACADL, ACADS, ACKR1, ACKR3, ACO1, ACOT7, ACSL1, ACSL4, ACSL5, ACSM5, ACSS2, ACTA2, ACTG2, ACVR1C, ADAM12, ADAM33, ADAM8, ADAMDEC1, ADAMTS1, ADAMTS5, ADAMTSL4, ADCY4, ADCY5, ADCYAP1R1, ADD3, ADGRA2, ADGRF5, ADGRL2, ADGRL4, ADH1B, ADH1C, ADHFE1, ADIPOQ, ADM, ADM2, ADRA2A, ADRB2, AFAP1L1, AGPAT2, AGR2, AGR3, AGTR1, AHNAK, AIF1L, AIFM2, AK4, AK5, AKAP12, AKAP19, AKR1C1, AKR1C2, AKR1C3, AKR7A3, AKT3, ALB, ALDH1A1, ALDH1A2, ALDH1A3, ALDH1L1, ALDH2, ALDOA, ALDOC, ALPL, ALX4, ALYREF, AMIGO2, AMOTL1, AMOTL2, ANGPT1, ANGPTL1, ANGPTL2, ANGPTL4, ANGPTL7, ANGPTL8, ANK2, ANKRD22, ANKRD29, ANKRD35, ANKRD65, ANLN, ANO6, ANPEP, ANTKMT, ANTXR2, ANXA1, ANXA3, ANXA9, AOC3, AOX1, AP1M2, AP1S1, APCDD1, APCDD1L, APOBEC3B, APOC1, APOD, APOLD1, AQP1, AQP7, ARHGAP11A, ARHGAP20, ARHGAP36, ARHGAP39, ARHGAP40, ARHGEF15, ARHGEF40, ARHGEF6, ARID5A, ARID5B, ARL4A, ARNT2, ARPC1B, ARRDC3, ARRDC4, ASF1B, ASPA, ASPM, ASPN, ASPNAT, ASS1, ATAD2, ATF3, ATOH8, ATP1A2, ATP6AP1, ATP6V0B, AURKA, AURKB, AVPR2, B4GALNT4, B4GALT3, BATF, BBOX1, BCAS1, BCAS4, BCL6, BGN, BHLHE41, BHMT2, BICDL1, BIK, BIN1, BIRC5, BMP2, BMP6, BMPR1B, BMX, BOC, BOP1, BPIFB1, BRINP1, BSPRY, BTNL9, BUB1, BUB1B, C14orf180, C16orf89, C19orf33, C1QTNF1, C1QTNF6, C1QTNF7, C1orf115, C2CD2, C3, C4BPA, C6, C7, C8orf88, CA12, CA3, CA4, CAB39L, CACFD1, CACHD1, CACNA2D1, CACNB3, CACNG4, CADM3, CALB2, CALCOCO1, CAMSAP3, CANT1, CAPG, CAPN11, CAPN13, CAPN6, CAPS, CASQ2, CAT, CAV1, CAV2, CAVIN1, CAVIN2, CBLC, CBX2, CBX4, CBX7, CCDC167, CCDC3, CCDC50, CCDC69, CCDC78, CCDC8, CCDC80, CCL13, CCL14, CCL21, CCL28, CCM2L, CCN1, CCN3, CCN4, CCN5, CCNA2, CCNB1, CCNB2, CCND2, CCNE1, CCNF, CCNP, CCT3, CD200, CD209, CD24, CD248, CD300LG, CD302, CD34, CD36, CDC14B, CDC20, CDC25C, CDC45, CDC6, CDCA2, CDCA3, CDCA5, CDCA8, CDH11, CDH13, CDH5, CDK1, CDK5, CDKN1C, CDKN2A, CDKN3, CDO1, CDT1, CEACAM5, CEACAM6, CEBPA, CELF2, CELSR1, CEMIP, CENPA, CENPE, CENPF, CENPM, CENPU, CENPX, CEP112, CEP55, CEP68, CERS2, CES1, CFAP45, CFB, CFD, CFH, CFI, CFL2, CHL1, CHPF, CHRDL1, CHST3, CHTF18, CIDEA, CIDEC, CILP2, CITED1, CKAP2, CKAP2L, CKMT2, CKS2, CLDN11, CLDN19, CLDN3, CLDN5, CLDN7, CLDN8, CLEC14A, CLEC3A, CLEC3B, CLGN, CLIC2, CLIC5, CLIP4, CLMP, CLPSL1, CLPSL2, CLU, CMA1, CMTM7, CNIH2, CNN1, CNRIP1, CNTFR, CNTNAP2, COA6, COBLL1, COL10A1, COL11A1, COL12A1, COL14A1, COL17A1, COL1A1, COL1A2, COL3A1, COL5A1, COL5A2, COL6A6, COMP, COMTD1, CORO2A, CORO2B, COX6C, COX7A1, COXFA4L3, CPE, CPED1, CPM, CPNE7, CPXM2, CRABP1, CRABP2, CRB3, CREB3L1, CREB3L4, CREB5, CRHBP, CRIM1, CRISPLD1, CRTAC1, CRY2, CRYAB, CRYBG3, CSN1S1, CSRNP1, CSRP1, CST1, CST2, CST4, CST6, CTF1, CTHRC1, CTNNAL1, CTSD, CTSG, CTXN1, CX3CL1, CX3CR1, CXCL10, CXCL11, CXCL12, CXCL13, CXCL14, CXCL2, CXCL9, CXCR4, CYB561, CYBRD1, CYGB, CYP26B1, CYP2U1, CYP39A1, CYRIA, CYYR1, DAAM2, DAB2IP, DBNDD1, DCN, DCTPP1, DDR2, DDX39A, DEFB1, DEFB132, DEGS2, DENND2A, DEPDC1, DEPDC1B, DEPP1, DES, DGAT2, DHRS3, DIO1, DIPK2B, DIXDC1, DKK3, DLC1, DLGAP5, DMD, DMTN, DNAJB4, DNAJC1, DNAJC12, DNASE1L3, DOC2B, DOCK11, DPP3, DPP4, DPT, DPYD, DPYSL2, DSC3, DSG3, DST, DTL, DTX1, DUSP1, DUSP6, DYNC2I2, E2F1, EBF1, EBF2, EBF3, ECHDC1, ECHDC3, ECM2, ECRG4, ECSCR, ECT2, EDN1, EDN2, EDN3, EDNRB, EEF1A2, EEIG1, EEPD1, EFEMP1, EFNA3, EFNA4, EFNB3, EGFLAM, EGFR, EGR1, EGR2, EGR3, EHBP1, EHD2, EIF3L, ELF5, EMCN, EMILIN2, EMP1, ENPP2, ENTREP1, EOGT, EPAS1, EPB41L2, EPCAM, EPDR1, EPHA2, EPHB1, EPN3, EPS8, EPS8L1, EPYC, ERBB2, ERBB3, ERG, ERRFI1, ESAM, ESM1, ESPL1, ESPN, ESRP1, ETNK2, ETS2, ETV5, EVL, EVPL, EXO1, EXOSC4, EZH1, EZH2, EZR, F10, F12, F13A1, F2RL2, F3, F8, FABP4, FABP7, FADS3, FAM107A, FAM110A, FAM110D, FAM111B, FAM13A, FAM149A, FAM162B, FAM171A1, FAM180B, FAM3D, FAM89A, FANCI, FAP, FAT1, FAT2, FAT4, FAXDC2, FBLN1, FBLN2, FBLN5, FBXL16, FBXL19, FBXL6, FBXO32, FCER1A, FCGR3A, FDCSP, FEN1, FERMT2, FGD3, FGF1, FGF10, FGF2, FGF7, FGFBP1, FGFBP2, FGFR1, FGFR3, FGL2, FHL1, FHL5, FHOD3, FILIP1L, FKBP10, FKBP4, FLAD1, FLNC, FMNL2, FMO2, FMOD, FN1, FNDC1, FNDC10, FNDC4, FOLR1, FOLR2, FOS, FOSB, FOXA1, FOXC1, FOXM1, FOXN3, FOXO1, FREM1, FSIP1, FSTL1, FXYD1, FXYD3, FZD4, FZD7, G0S2, GABARAPL1, GABRD, GABRE, GABRP, GALE, GALNT15, GALNT6, GAS1, GATA3, GBE1, GDF10, GDF15, GEM, GFUS, GGCT, GGTA1, GHR, GIMAP1, GIMAP6, GIMAP7, GIMAP8, GINS1, GINS2, GIPC2, GJB2, GLYAT, GNAI1, GNAL, GNG11, GNG2, GNG7, GOLGA8A, GOLM1, GOLT1A, GPAM, GPAT3, GPC3, GPD1, GPIHBP1, GPM6B, GPR146, GPR34, GPR68, GPRASP1, GPRASP2, GPRC5A, GPRC5B, GPRIN1, GPX2, GPX3, GRAMD2B, GRHL2, GRIA4, GRK3, GSN, GSPT2, GSTA1, GSTM2, GSTM5, GTSE1, GUCY1A1, GYG2, GYPC, H2AC13, H2AC25, H2AC6, H2AC7, H2AC8, H2AX, H2AZ1, H2BC11, H2BC12, H2BC21, H2BC4, H2BC5, H2BC8, H2BC9, H3C10, H3C4, H4C8, H4C9, HADH, HAGHL, HAS3, HBA2, HBB, HCAR2, HDGF, HEPACAM, HES6, HEY2, HGH1, HID1, HIF3A, HJURP, HLF, HMGA1, HMGB3, HMGCS2, HMMR, HNRNPAB, HOXA3, HOXA4, HOXA5, HOXA6, HOXA7, HOXA9, HOXC10, HOXC11, HOXC13, HPN, HPSE2, HRCT1, HSD11B1, HSD17B11, HSD17B13, HSD17B6, HSH2D, HSPA12A, HSPA12B, HSPB1, HSPB2, HSPB6, HSPB7, HSPB8, HYAL1, HYCC1, IBSP, ICAM2, ID1, ID4, IDH2, IER3, IER5L, IFFO2, IFI6, IGF2, IGFBP6, IGSF10, IGSF9, IL11RA, IL17B, IL17RD, IL1R1, IL33, IL34, IL4I1, IL6, INHBA, INHBB, INMT, INSYN2B, IQANK1, IQGAP3, IRF7, IRS2, IRX1, IRX6, ISG15, ISM1, ITGA6, ITGA7, ITGA9, ITIH5, ITM2A, ITPR1, ITPRIPL1, ITSN1, JAM2, JAM3, JCHAIN, JPH2, JPT1, JPT2, JTB, JUN, KANK1, KANK3, KAT2B, KCNB1, KCNE4, KCNIP2, KCNJ3, KCNJ8, KCNK1, KCNK15, KCNK6, KCNMB1, KCTD12, KCTD14, KDR, KIF11, KIF14, KIF15, KIF18B, KIF20A, KIF22, KIF23, KIF26B, KIF2C, KIF4A, KIFC1, KIFC2, KIRREL1, KIT, KL, KLB, KLF10, KLF11, KLF15, KLF2, KLF4, KLF5, KLF6, KLF9, KLHL13, KLHL21, KLHL29, KLHL31, KLK5, KLK6, KLK7, KPNA2, KRT14, KRT15, KRT17, KRT18, KRT19, KRT5, KRT6B, KRT8, LAGE3, LAMA2, LAMA3, LAMA4, LAMB3, LAMC1, LAMC2, LAMP5, LAMTOR2, LARP6, LDB2, LDHB, LDHD, LEF1, LEP, LEPR, LGALS12, LGALS3, LGI4, LGR4, LGR6, LHFPL6, LHX6, LIFR, LILRB5, LIMCH1, LIMS2, LINGO1, LIPE, LLGL2, LMNB1, LMNB2, LMO2, LMOD1, LOXL1, LOXL4, LPAR6, LPCAT2, LPL, LRG1, LRIG3, LRP1, LRRC15, LRRC45, LRRC59, LRRN3, LRRN4CL, LSM4, LSR, LTBP2, LTBP4, LTF, LVRN, LYNX1, LYVE1, MAB21L1, MAB21L4, MAD2L1, MAF, MAFF, MAGED2, MAL2, MAMDC2, MAML2, MANEAL, MAOA, MAOB, MAP1B, MAP1LC3C, MAP3K20, MAP7D3, MAPK10, MAPK15, MAPK8IP2, MARCKSL1, MARCO, MATN2, MATN3, MAZ, MB, MBNL2, MBOAT2, MBOAT7, MCAM, MCM10, MCM2, MCM4, MCRIP2, MDFIC, MDK, ME1, MEDAG, MELK, MEOX1, MEOX2, MEST, MET, METRN, METTL26, MEX3A, MFAP2, MFAP4, MFAP5, MFGE8, MGAT3, MGLL, MGP, MGST1, MIA, MICAL2, MICU3, MID1, MIEN1, MIF, MISP, MKI67, MLPH, MLXIPL, MMD, MME, MMP1, MMP11, MMP13, MMP14, MMP28, MMP3, MMP7, MMP9, MMRN1, MMRN2, MND1, MOB3B, MOCS1, MPDZ, MRAP, MRAS, MRC1, MRGPRF, MRPL12, MRPL14, MRPS12, MRPS34, MSMB, MSRB3, MT1E, MT1M, MT1X, MTARC1, MTHFD2, MTURN, MUC1, MUC15, MUCL1, MXI1, MYBL2, MYBPC1, MYC, MYCBP2, MYCT1, MYEOV, MYH11, MYL9, MYLK, MYMX, MYOC, MYOM1, MYZAP, MZT2B, N4BP2L1, N4BP3, NACC1, NAP1L2, NAT1, NAT14, NATD1, NAV2, NAXE, NCALD, NCAPG, NCAPH, NCOA7, NDC80, NDN, NDNF, NDRG2, NECAB3, NECTIN2, NECTIN4, NEDD9, NEK2, NELL2, NES, NEURL1, NEXN, NFIB, NFIL3, NFIX, NGFR, NHERF1, NIBAN1, NICOL1, NIPSNAP3B, NKAIN1, NMB, NME1, NME3, NMNAT2, NMRAL1, NMT2, NMUR1, NNAT, NOTCH4, NOVA1, NPNT, NPR1, NPR2, NPR3, NPY2R, NR2F1, NR2F6, NR3C1, NR3C2, NR4A1, NR4A3, NRG1, NRG2, NRN1, NRP1, NSG1, NT5E, NTN4, NTRK2, NUAK2, NUDT16L1, NUF2, NUP210, NUSAP1, NVL, OAS2, OAS3, OASL, OGFRL1, OGN, OIP5, OLFM4, OLFML1, OLFML2A, OLFML2B, OLR1, OMD, OPRPN, OSR1, OXTR, P2RY12, P3H2, P3H4, P4HA3, PAFAH1B3, PAK3, PAK4, PALM, PALMD, PAMR1, PAQR4, PARD6B, PARM1, PARP1, PAXX, PBK, PC, PCDH18, PCDHGB7, PCK1, PCLAF, PCNA, PCOLCE2, PDE1C, PDE2A, PDE3B, PDE5A, PDE8B, PDGFA, PDGFD, PDGFRA, PDGFRL, PDIA4, PDK4, PDLIM3, PDLIM4, PDZD2, PDZRN3, PEAR1, PECAM1, PELI1, PELI2, PER1, PER2, PFDN2, PFKFB1, PFKFB3, PGAP4, PGAP6, PGM1, PGM5, PGP, PHLDB2, PHYHIP, PI15, PI16, PI3, PID1, PIERCE1, PIGR, PIK3C2G, PIK3R1, PIMREG, PIP, PITX1, PKD2, PKDCC, PKIB, PKMYT1, PKP1, PKP3, PLA2G2A, PLA2G4A, PLA2R1, PLAAT3, PLAAT5, PLAC9, PLAGL1, PLAUR, PLEKHA4, PLEKHH2, PLIN1, PLIN4, PLK1, PLPP1, PLPP3, PLPP4, PLSCR4, PLTP, PLXNA4, PM20D2, PMAIP1, PNPLA2, POC1A, PODN, PODXL2, POLR3K, POSTN, PPARG, PPDPF, PPL, PPM1J, PPP1CA, PPP1R12B, PPP1R14A, PPP1R14B, PPP1R15A, PPP1R16B, PPP1R1A, PPP1R1B, PPP2R1B, PPP2R2C, PPP4C, PRAME, PRC1, PRELP, PREX2, PRG4, PRIMA1, PRKAR2B, PRKD1, PRLR, PRNP, PROM1, PROS1, PRR11, PRR15, PRR15L, PRR36, PRRT3, PRRT4, PRSS22, PRSS8, PSENEN, PSME2, PSRC1, PTGDS, PTGER3, PTGER4, PTGFR, PTGIS, PTGS2, PTH1R, PTHLH, PTK6, PTN, PTPN14, PTPN21, PTPRB, PTPRM, PTTG1, PTX3, PVALB, PXDC1, PYCARD, PYCR1, PYCR3, PYDC1, PYGM, PYROXD2, QKI, RAB25, RAB26, RAB31, RABIF, RAC3, RACGAP1, RAD51, RAD51AP1, RAD54L, RAI2, RAMP1, RAPGEF3, RARRES1, RARRES2, RASD1, RASIP1, RASL11A, RASL12, RASSF7, RASSF9, RBMS2, RBMS3, RBP4, RBP7, RCAN1, RCBTB2, RDH5, RECK, RECQL4, REEP4, RELN, RERGL, RET, RETSAT, RGCC, RGL1, RGMA, RGN, RGS2, RGS5, RHOJ, RHOQ, RHOU, RHPN1, RIMS4, RMI2, RNASE1, RNASE7, RNASEH2A, RND1, RND3, RNF145, RNF150, RNF39, ROBO4, ROGDI, RPS6KA3, RPUSD1, RRAGD, RRM2, RSPO3, RUSC1, S100A14, S100A4, S100A7, S100B, S100P, S1PR1, SAA1, SAA2, SAC3D1, SACK1D, SACK1H, SAMD4A, SAMD5, SAPCD2, SASH1, SBK1, SCARA5, SCGB1D2, SCGB2A2, SCGB3A1, SCN4A, SCN4B, SCT, SDC1, SDF2L1, SDS, SELENOP, SELP, SEMA3C, SEMA3D, SEMA3G, SEMA5A, SEMA6A, SEMA6D, SEPHS2, SEPTIN10, SERINC2, SERPINB5, SERPINF1, SERPING1, SESN3, SEZ6L2, SFRP1, SGCE, SGCG, SGK1, SGK2, SGO1, SH3BGRL2, SH3D19, SHANK3, SHCBP1, SHE, SIAH2, SIK2, SIRPA, SIX2, SKA1, SKA3, SKAP2, SLAMF8, SLC12A8, SLC13A2, SLC16A3, SLC16A6, SLC16A7, SLC19A3, SLC22A3, SLC25A22, SLC25A27, SLC25A39, SLC27A6, SLC28A3, SLC29A4, SLC2A1, SLC2A4, SLC33A2, SLC34A2, SLC35A2, SLC35G2, SLC39A11, SLC39A4, SLC44A4, SLC50A1, SLC52A2, SLC5A1, SLC6A14, SLC7A10, SLC7A3, SLC7A5, SLC9A9, SLIT2, SLIT3, SLPI, SMC4, SMIM10, SMIM10L2A, SMIM22, SMIM3, SMKR1, SMYD1, SNCG, SNRNP25, SNRPB, SNRPE, SOCS2, SOCS3, SOD3, SORBS1, SORBS2, SORD, SOSTDC1, SOX12, SOX17, SOX7, SPAAR, SPAG5, SPARCL1, SPART, SPC24, SPC25, SPDEF, SPINT1, SPINT2, SPP1, SPRY1, SPRY2, SPTBN1, SPX, SQLE, SRMS, SRPX, SSPN, ST14, STAC2, STARD10, STAT5A, STAT5B, STEAP4, STMN1, STX11, STXBP1, STXBP2, SULF1, SUSD3, SVEP1, SYN2, SYNDIG1, SYNE3, SYNE4, SYNGR2, SYNM, SYNPO, SYNPO2, SYT13, TACC1, TACC3, TACR1, TAGLN, TAMALIN, TAP1, TAT, TBC1D4, TBX15, TCEAL5, TCEAL7, TCF7L1, TCF7L2, TCN1, TEAD1, TEDC2, TEF, TEK, TESC, TESMIN, TF, TFF1, TFF3, TFPI, TFPI2, TGFBR2, TGFBR3, THBD, THRB, THRSP, THSD1, TIE1, TIMELESS, TIMP1, TIMP4, TINAGL1, TINCR, TIPARP, TJP3, TK1, TLCD1, TLN2, TLR4, TM4SF18, TMC4, TMED3, TMEM100, TMEM125, TMEM132A, TMEM132C, TMEM141, TMEM178A, TMEM220, TMEM238, TMEM255A, TMEM273, TMEM37, TMEM47, TMEM54, TMEM63B, TMEM63C, TMEM79, TMEM88, TMEM9, TMEM97, TMOD1, TMT1A, TMTC1, TNFRSF10D, TNFRSF12A, TNFRSF18, TNMD, TNNT1, TNNT3, TNS1, TNS2, TNS4, TNXB, TOMM40, TONSL, TOP2A, TP63, TPD52, TPM2, TPM3, TPPP, TPPP3, TPRN, TPX2, TRABD2B, TRAF4, TRARG1, TRIB3, TRIM2, TRIM29, TRIP13, TROAP, TRPS1, TSEN54, TSHZ2, TSPAN1, TSPAN13, TSPAN7, TSTD1, TTC28, TTC39A, TTK, TTLL12, TTYH1, TTYH3, TUBA1C, TUBB2B, TUBB6, TUFT1, TWIST1, TWIST2, TXNIP, TYMP, TYMS, TYRO3, UBE2C, UBE2S, UBE2T, UGP2, UHRF1, UNC5B, USP53, UST, UTRN, VAMP8, VAV3, VCAN, VEGFD, VGLL3, VIM, VIT, VLDLR, VSIG2, VSIR, VWF, WASF3, WDR86, WIF1, WLS, WNT11, WNT7B, XPNPEP2, YAP1, YBX3, YDJC, ZBTB16, ZCCHC24, ZDHHC2, ZEB2, ZFP36, ZFP36L2, ZG16B, ZMYND10, ZNF106, ZNF467, ZNF521, ZNF552, ZNF703, ZWINT

Column: DataSheet2.XLSX-Sheet1-Ferroptosis_-related_genes_FRGs; DataSheet3.XLSX-output_correlation_fdr_bh-Fe
Caption: Click here for additional data file
Genes (238): ABCC1, ACO1, ACSF2, ACSL3, ACSL4, ACVR1B, AGPAT3, AIFM2, AKR1C1, AKR1C2, AKR1C3, ALB, ALOX12, ALOX12B, ALOX15, ALOX15B, ALOX5, ALOXE3, ANGPTL7, ANO6, ARRDC3, ASNS, ATF3, ATF4, ATG13, ATG16L1, ATG3, ATG4D, ATG5, ATG7, ATM, ATP5MC3, ATP6V1G2, AURKA, BACH1, BAP1, BECN1, BID, BMAL1, BNIP3, BRD4, CA9, CAPG, CARS1, CAV1, CBS, CD44, CDKN1A, CDKN2A, CDO1, CEBPG, CHAC1, CHMP5, CHMP6, CISD1, CISD2, CS, CXCL2, CYBB, DDIT3, DDIT4, DNAJB6, DPP4, DRD4, DRD5, DUOX1, DUOX2, DUSP1, EGFR, EGLN2, EIF2AK4, EIF2S1, ELAVL1, EMC2, ENPP2, EPAS1, FADS2, FANCD2, FBXW7, FH, FLT3, FTH1, FTL, FTMT, G6PD, GABARAPL1, GABARAPL2, GABPB1, GCH1, GCLC, GDF15, GLS2, GOT1, GPT2, GPX2, GPX4, HAMP, HBA1, HELLS, HERPUD1, HIC1, HIF1A, HILPDA, HMGB1, HMOX1, HNF4A, HRAS, HSD17B11, HSF1, HSPA5, HSPB1, IDH1, IFNG, IL33, IL6, IREB2, ISCU, JDP2, JUN, KEAP1, KLHL24, KRAS, LAMP2, LONP1, LPCAT3, LPIN1, LURAP1L, MAFG, MAP1LC3A, MAP3K5, MAPK1, MAPK14, MAPK3, MAPK8, MAPK9, MIOX, MT1G, MT3, MTDH, MTOR, MUC1, MYB, NCF2, NCOA4, NF2, NFE2L2, NFS1, NGB, NNMT, NOS2, NOX1, NOX3, NOX4, NOX5, NQO1, NRAS, OTUB1, OXSR1, PANX1, PCK2, PEBP1, PGD, PHKG2, PIK3CA, PLIN2, PLIN4, PML, PRDX1, PRDX6, PRKAA1, PRKAA2, PROM2, PSAT1, PTGS2, RB1, RELA, RGS4, RIPK1, RPL8, RRM2, SAT1, SCD, SCP2, SELENOS, SESN2, SETD1B, SIRT1, SLC1A4, SLC1A5, SLC2A1, SLC2A12, SLC2A14, SLC2A3, SLC2A6, SLC2A8, SLC38A1, SLC3A2, SLC40A1, SLC7A11, SLC7A5, SNX4, SOCS1, SP1, SQSTM1, SRC, SRXN1, STAT3, STEAP3, STMN1, TF, TFAP2C, TFR2, TFRC, TGFBR1, TLR4, TMBIM4, TNFAIP3, TP53, TP63, TRIB3, TSC22D3, TUBE1, TXNIP, TXNRD1, UBC, ULK1, ULK2, VDAC2, VEGFA, VLDLR, WIPI1, WIPI2, YWHAE, YY1AP1, ZEB1, ZFP36, ZFP69B, ZNF419

Column: DataSheet2.XLSX-Sheet1-RNA_binding_protein_genes_RBPs; DataSheet2.XLSX-Sheet1-FR-RBPs
Caption: Click here for additional data file
Genes (1377): AAR2, AARS2, AARSD1, ABCE1, ABCF1, ABT1, ACIN1, ACO1, ADAD2, ADAR, ADARB1, ADAT1, ADAT2, ADAT3, AEN, AFF1, AFF2, AFF3, AFF4, AGFG1, AGO1, AGO2, AGO3, AGO4, AIMP1, AIMP2, AKAP1, AKAP17A, AKAP8, AKAP8L, ALKBH1, ALKBH5, ALKBH8, ALYREF, ANG, ANGEL1, ANGEL2, ANKHD1, ANKRD17, APEX1, API5, APOBEC2, APOBEC3F, APOBEC3G, APOBEC3H, APTX, AQR, ARHGEF28, ARL6IP4, ASCC1, ASH1L, ATXN1, ATXN1L, ATXN2, ATXN2L, AUH, AZGP1, BARD1, BAZ2A, BAZ2B, BCDIN3D, BCLAF1, BICC1, BMS1, BOP1, BRCA1, BRIX1, BUD13, BYSL, BZW1, BZW2, C11orf68, C1D, C1QBP, C2orf15, CACTIN, CALR, CANX, CAPRIN1, CAPRIN2, CARHSP1, CARS2, CASC3, CCAR1, CCAR2, CCDC59, CCDC86, CCNT1, CCNT2, CD2BP2, CDC40, CDC5L, CDK5RAP1, CDK9, CEBPZ, CELF1, CELF2, CELF3, CELF4, CELF6, CHERP, CHTOP, CIRBP, CLASRP, CLK1, CLK2, CLK3, CLK4, CLP1, CMSS1, CMTR1, CMTR2, CNBP, CNOT1, CNOT10, CNOT11, CNOT2, CNOT3, CNOT4, CNOT6, CNOT6L, CNOT7, CNOT8, CNP, CPEB1, CPEB2, CPEB3, CPEB4, CPSF1, CPSF2, CPSF3, CPSF4, CPSF4L, CPSF6, CPSF7, CRNKL1, CRYZ, CSDC2, CSDE1, CSTF1, CSTF2, CSTF2T, CSTF3, CTIF, CTU1, CTU2, CWC15, CWC22, CWC25, CWC27, CWF19L1, CWF19L2, DALRD3, DAP3, DARS2, DAZAP1, DAZL, DBR1, DCAF13, DCP1A, DCP1B, DCP2, DCPS, DDX1, DDX10, DDX17, DDX18, DDX19A, DDX19B, DDX20, DDX21, DDX23, DDX24, DDX25, DDX27, DDX28, DDX31, DDX39A, DDX39B, DDX3X, DDX41, DDX42, DDX43, DDX46, DDX47, DDX49, DDX5, DDX50, DDX51, DDX52, DDX54, DDX55, DDX56, DDX59, DDX6, DDX60, DDX60L, DEK, DENR, DGCR8, DHX15, DHX16, DHX29, DHX30, DHX32, DHX33, DHX34, DHX35, DHX36, DHX37, DHX38, DHX40, DHX57, DHX58, DHX8, DHX9, DICER1, DIMT1, DIS3, DIS3L, DIS3L2, DKC1, DNAAF2, DNAJC17, DNAJC21, DNMT1, DNMT3B, DNTTIP2, DQX1, DRG1, DRG2, DROSHA, DUS1L, DUS2, DUS3L, DUS4L, DUSP11, DXO, DYNC1H1, DYNLL1, DZIP1, DZIP1L, DZIP3, EARS2, EBNA1BP2, EDC3, EDC4, EED, EEF1A1, EEF1A2, EEF1B2, EEF1D, EEF1E1, EEF1G, EEF2, EEF2K, EEFSEC, EFTUD2, EIF1, EIF1AD, EIF1AX, EIF1B, EIF2A, EIF2AK1, EIF2AK2, EIF2AK3, EIF2AK4, EIF2B1, EIF2B2, EIF2B3, EIF2B4, EIF2B5, EIF2D, EIF2S1, EIF2S2, EIF2S3, EIF3A, EIF3B, EIF3C, EIF3D, EIF3E, EIF3G, EIF3H, EIF3I, EIF3J, EIF3K, EIF3L, EIF3M, EIF4A1, EIF4A2, EIF4A3, EIF4B, EIF4E, EIF4E2, EIF4E3, EIF4ENIF1, EIF4G1, EIF4G2, EIF4G3, EIF5, EIF5A, EIF5A2, EIF5B, EIF6, ELAC1, ELAC2, ELAVL1, ELAVL2, ELAVL4, EMG1, ENDOG, ENDOU, ENDOV, ENOX1, ENOX2, ERAL1, ERI1, ERI2, ERI3, ERN1, ERN2, ESF1, ESRP1, ESRP2, ETF1, EWSR1, EXO1, EXOG, EXOSC1, EXOSC10, EXOSC2, EXOSC3, EXOSC4, EXOSC5, EXOSC6, EXOSC7, EXOSC8, EXOSC9, EZH2, FAM120A, FAM120B, FAM120C, FARS2, FARSA, FARSB, FASTK, FASTKD1, FASTKD2, FASTKD3, FASTKD4, FASTKD5, FAU, FBL, FBXO17, FCF1, FDXACB1, FIP1L1, FMR1, FTO, FTSJ1, FTSJ3, FUBP1, FUBP3, FUS, FXR1, FXR2, FYTTD1, G3BP1, G3BP2, GAPDH, GAR1, GATC, GCFC2, GEMIN2, GEMIN4, GEMIN5, GEMIN6, GEMIN7, GEMIN8, GFM1, GFM2, GLE1, GNL1, GNL2, GNL3, GNL3L, GPATCH1, GPATCH4, GPATCH8, GPKOW, GRSF1, GRWD1, GSPT1, GSPT2, GTF2F1, GTF3A, GTPBP1, GTPBP10, GTPBP2, GTPBP3, GTPBP4, GUF1, HABP4, HARS2, HBS1L, HDLBP, HEATR1, HELZ, HELZ2, HENMT1, HEXIM1, HEXIM2, HINT3, HNRNPA0, HNRNPA1, HNRNPA1L2, HNRNPA2B1, HNRNPA3, HNRNPAB, HNRNPC, HNRNPD, HNRNPDL, HNRNPF, HNRNPH1, HNRNPH2, HNRNPH3, HNRNPK, HNRNPL, HNRNPLL, HNRNPM, HNRNPR, HNRNPU, HNRNPUL1, HNRNPUL2, HTATSF1, IARS2, IFIH1, IFIT1, IFIT2, IFIT3, IFIT5, IGF2BP1, IGF2BP2, IGF2BP3, IGHMBP2, ILF2, ILF3, IMP3, IMP4, INTS1, INTS10, INTS12, INTS2, INTS3, INTS5, INTS6, INTS7, INTS8, INTS9, IPO11, IPO13, IPO4, IPO5, IPO7, IPO8, IPO9, IREB2, ISG20, ISG20L2, ISY1, JAKMIP1, KAT8, KGD4, KHDRBS1, KHDRBS2, KHDRBS3, KHNYN, KHSRP, KIN, KPNB1, KRR1, LARP1, LARP1B, LARP4, LARP4B, LARP6, LARP7, LARS2, LAS1L, LCMT2, LENG9, LIN28B, LONP1, LRPPRC, LRRC47, LRRFIP1, LRRFIP2, LSG1, LSM10, LSM11, LSM12, LSM14A, LSM14B, LSM2, LSM3, LSM4, LSM5, LSM6, LSM7, LUC7L, LUC7L2, LUC7L3, MAGOH, MAGOHB, MARS2, MATR3, MAZ, MBNL1, MBNL2, MBNL3, MCTS1, MECP2, MEPCE, METTL1, METTL14, METTL25B, METTL2A, METTL2B, METTL3, METTL5, MEX3A, MEX3B, MEX3C, MEX3D, MIF4GD, MKRN1, MKRN2, MKRN3, MOV10, MPHOSPH10, MPHOSPH6, MRM1, MRPL1, MRPL10, MRPL11, MRPL12, MRPL13, MRPL14, MRPL15, MRPL16, MRPL17, MRPL18, MRPL19, MRPL2, MRPL20, MRPL21, MRPL22, MRPL23, MRPL24, MRPL27, MRPL28, MRPL3, MRPL30, MRPL32, MRPL33, MRPL34, MRPL35, MRPL36, MRPL37, MRPL38, MRPL39, MRPL4, MRPL40, MRPL41, MRPL42, MRPL43, MRPL44, MRPL45, MRPL46, MRPL47, MRPL48, MRPL49, MRPL50, MRPL51, MRPL52, MRPL53, MRPL54, MRPL55, MRPL9, MRPS10, MRPS11, MRPS12, MRPS14, MRPS15, MRPS16, MRPS17, MRPS18A, MRPS18B, MRPS18C, MRPS2, MRPS21, MRPS22, MRPS23, MRPS24, MRPS25, MRPS26, MRPS27, MRPS28, MRPS30, MRPS31, MRPS33, MRPS34, MRPS35, MRPS5, MRPS6, MRPS7, MRPS9, MRTO4, MSI1, MSI2, MSL3, MTFMT, MTG1, MTHFSD, MTIF2, MTIF3, MTO1, MTPAP, MTRF1, MTRF1L, MVP, MYEF2, N4BP1, NAA38, NAF1, NANOS1, NANOS3, NARS2, NAT10, NCBP1, NCBP2, NCBP2L, NELFE, NFX1, NGDN, NHP2, NIFK, NIP7, NKRF, NMD3, NOB1, NOC2L, NOC3L, NOC4L, NOL10, NOL11, NOL12, NOL3, NOL6, NOL7, NOL8, NOL9, NOLC1, NOM1, NONO, NOP10, NOP14, NOP16, NOP2, NOP56, NOP58, NOP9, NOVA1, NOVA2, NPM1, NPM2, NPM3, NR0B1, NSA2, NSRP1, NSUN2, NSUN3, NSUN4, NSUN5, NSUN6, NSUN7, NUCLEOLIN, NUDT16, NUDT16L1, NUDT21, NUFIP1, NUFIP2, NUP153, NUTF2, NXF1, NXF3, NXT1, NXT2, NYNRIN, OAS1, OAS2, OAS3, OASL, PA2G4, PABPC1, PABPC1L, PABPC3, PABPC4, PABPC4L, PABPC5, PABPN1, PAIP1, PAIP2, PAIP2B, PAN2, PAN3, PAPOLA, PAPOLB, PAPOLG, PARK7, PARN, PARP1, PARP12, PARP4, PARS2, PATL1, PATL2, PCBP1, PCBP2, PCBP3, PCBP4, PCF11, PDCD11, PDCD4, PDCD7, PDE12, PELO, PES1, PHAX, PHF5A, PHRF1, PIH1D1, PIH1D2, PIN4, PINX1, PIWIL2, PIWIL4, PLD6, PLRG1, PNLDC1, PNN, PNO1, PNPT1, PNRC2, POLDIP3, POLR1E, POLR2A, POLR2B, POLR2D, POLR2E, POLR2F, POLR2G, POLR2H, POLR2I, POLR2J, POLR2J3, POLR2K, POLR2L, POLRMT, POP1, POP4, POP5, POP7, PPAN, PPARGC1A, PPARGC1B, PPIE, PPIH, PPIL4, PPP1R10, PPP1R8, PPRC1, PPWD1, PQBP1, PRDX1, PRIM1, PRKDC, PRKRA, PRP4K, PRPF18, PRPF19, PRPF3, PRPF31, PRPF38A, PRPF38B, PRPF39, PRPF4, PRPF40A, PRPF40B, PRPF6, PRPF8, PRR3, PSIP1, PSMA1, PSMA6, PSPC1, PSTK, PTBP1, PTBP2, PTBP3, PTCD1, PTCD2, PTCD3, PTGES3, PTRH2, PTRHD1, PUF60, PUM1, PUM2, PURA, PURB, PURG, PUS1, PUS10, PUS3, PUS7, PUS7L, PUSL1, QKI, QRSL1, QTRT1, R3HCC1, R3HCC1L, R3HDM1, R3HDM2, RAE1, RALY, RAN, RANBP17, RANBP2, RANBP6, RARS2, RAVER1, RAVER2, RBBP6, RBFOX2, RBFOX3, RBM10, RBM11, RBM12, RBM12B, RBM14, RBM15, RBM15B, RBM17, RBM18, RBM19, RBM20, RBM22, RBM23, RBM24, RBM25, RBM26, RBM27, RBM28, RBM33, RBM34, RBM38, RBM39, RBM4, RBM41, RBM42, RBM43, RBM44, RBM45, RBM46, RBM47, RBM48, RBM5, RBM6, RBM7, RBM8A, RBMS1, RBMS2, RBMS3, RBMX, RBMX2, RBMXL1, RBPMS, RBPMS2, RC3H1, RC3H2, RDM1, REPIN1, REXO1, REXO2, REXO4, RIGI, RIOK1, RIOK2, RIOK3, RNASE1, RNASE10, RNASE13, RNASE2, RNASE4, RNASE6, RNASE7, RNASEH1, RNASEH2A, RNASEH2B, RNASEH2C, RNASEK, RNASEL, RNASET2, RNF113A, RNGTT, RNH1, RNMT, RNPC3, RNPS1, RP9, RPF1, RPF2, RPL10, RPL10A, RPL11, RPL12, RPL13, RPL13A, RPL14, RPL15, RPL17, RPL18, RPL18A, RPL19, RPL21, RPL22, RPL22L1, RPL23, RPL23A, RPL24, RPL26, RPL26L1, RPL27, RPL27A, RPL28, RPL29, RPL3, RPL30, RPL31, RPL32, RPL34, RPL35, RPL35A, RPL36, RPL36A, RPL36AL, RPL37, RPL37A, RPL38, RPL39, RPL39L, RPL4, RPL41, RPL5, RPL6, RPL7, RPL7A, RPL7L1, RPL8, RPL9, RPLP0, RPLP1, RPLP2, RPP14, RPP21, RPP25, RPP25L, RPP30, RPP38, RPP40, RPS10, RPS11, RPS12, RPS13, RPS14, RPS15, RPS15A, RPS16, RPS17, RPS18, RPS19, RPS19BP1, RPS2, RPS20, RPS21, RPS23, RPS24, RPS25, RPS26, RPS27, RPS27A, RPS27L, RPS28, RPS29, RPS3, RPS3A, RPS4X, RPS5, RPS6, RPS7, RPS8, RPS9, RPSA, RPUSD1, RPUSD2, RPUSD3, RPUSD4, RRBP1, RRP1, RRP12, RRP15, RRP1B, RRP36, RRP7A, RRP8, RRP9, RRS1, RSL24D1, RSRC1, RTCA, RTCB, RTF1, RUVBL1, RUVBL2, SAFB, SAFB2, SAMD4A, SAMD4B, SAMHD1, SAP18, SARNP, SARS2, SART1, SART3, SBDS, SCAF1, SCAF11, SCAF4, SCAF8, SECISBP2, SECISBP2L, SEPSECS, SERBP1, SETD1A, SETD1B, SETD7, SETX, SF1, SF3A1, SF3A2, SF3A3, SF3B1, SF3B2, SF3B3, SF3B4, SF3B5, SFPQ, SFSWAP, SHQ1, SIDT1, SIDT2, SKIC2, SKIC8, SLBP, SLC4A1AP, SLIRP, SLTM, SLU7, SMAD1, SMAD2, SMAD3, SMAD4, SMAD5, SMAD6, SMAD7, SMAD9, SMG1, SMG5, SMG6, SMG7, SMG8, SMG9, SMN1, SMNDC1, SND1, SNIP1, SNRNP200, SNRNP25, SNRNP27, SNRNP35, SNRNP40, SNRNP48, SNRNP70, SNRPA, SNRPA1, SNRPB, SNRPB2, SNRPC, SNRPD1, SNRPD2, SNRPD3, SNRPE, SNRPF, SNRPG, SNRPN, SNW1, SON, SPATS2, SPATS2L, SPEN, SRA1, SRBD1, SREK1, SRFBP1, SRP14, SRP19, SRP54, SRP68, SRP72, SRP9, SRPK2, SRRM1, SRRM2, SRRM3, SRRT, SRSF1, SRSF10, SRSF11, SRSF12, SRSF2, SRSF3, SRSF4, SRSF5, SRSF6, SRSF7, SRSF8, SRSF9, SSB, SSU72, STAU1, STAU2, STRAP, STRBP, SUGP1, SUGP2, SUPT4H1, SUPT5H, SUPT6H, SUPV3L1, SURF6, SUZ12, SWT1, SYF2, SYMPK, SYNCRIP, TAF15, TAF9, TARBP1, TARBP2, TARDBP, TARS2, TBL3, TCERG1, TCOF1, TDRD10, TDRD3, TDRD5, TDRD6, TDRD7, TDRD9, TDRKH, TEFM, TEP1, TERT, TFAM, TFB2M, TFIP11, TGS1, THG1L, THOC1, THOC2, THOC3, THOC5, THOC6, THOC7, THRAP3, THUMPD1, THUMPD2, THUMPD3, TIA1, TIAL1, TIPARP, TLR3, TLR7, TLR8, TNPO1, TNPO2, TNPO3, TNRC6A, TNRC6B, TNRC6C, TOP1, TOP3B, TPR, TRA2A, TRA2B, TRDMT1, TRIM21, TRIM25, TRIM56, TRIT1, TRMT1, TRMT10A, TRMT10B, TRMT10C, TRMT11, TRMT112, TRMT13, TRMT1L, TRMT2A, TRMT2B, TRMT44, TRMT5, TRMT6, TRMT61A, TRMT61B, TRMU, TRNAU1AP, TRNT1, TRPT1, TRUB1, TRUB2, TSEN15, TSEN2, TSEN34, TSEN54, TSFM, TSLIG3A, TSLIG3B, TSLIG3C, TSN, TSNAX, TSR1, TSR2, TSR3, TST, TTF2, TUFM, TUT1, TXNL4A, TXNL4B, TYW1, TYW2, TYW3, TYW5, U2AF1L4, U2AF2, U2SURP, UBA1, UBA52, UBAP2, UBAP2L, UBTF, UHMK1, UNK, UNKL, UPF1, UPF2, UPF3A, UPF3B, URB1, URB2, URM1, USB1, USP10, USP39, UTP14A, UTP14C, UTP15, UTP18, UTP20, UTP23, UTP6, VARS2, WBP4, WDR12, WDR3, WDR36, WDR4, WDR43, WDR46, WDR5, WDR83, WRAP53, XAB2, XPO1, XPO4, XPO5, XPO6, XPO7, XPOT, XRCC6, XRN1, XRN2, YARS2, YBX1, YBX2, YBX3, YRDC, YTHDC1, YTHDC2, YTHDF1, YTHDF2, YTHDF3, ZC3H10, ZC3H11A, ZC3H12A, ZC3H12B, ZC3H12C, ZC3H12D, ZC3H13, ZC3H14, ZC3H15, ZC3H18, ZC3H3, ZC3H4, ZC3H6, ZC3H7A, ZC3H7B, ZC3H8, ZC3HAV1, ZC3HAV1L, ZC3HC1, ZCCHC14, ZCCHC17, ZCCHC2, ZCCHC24, ZCCHC7, ZCCHC8, ZCRB1, ZFC3H1, ZFP36, ZFP36L1, ZFP36L2, ZFR, ZFR2, ZGPAT, ZMAT2, ZMAT3, ZMAT5, ZNF106, ZNF239, ZNF326, ZNF346, ZNF385A, ZNF473, ZNF579, ZNF598, ZNF622, ZNF638, ZNF768, ZNFX1, ZNHIT6, ZRANB2, ZRSR2
